Source: Rummagene, which extracts columns of genes from supplementary tables. Genes are given as human symbols even where the study used another organism, and not in the table's order.

Genes (5): GAPDH, MYH2, MYOD1, PAX3, PAX7
Column: mtm201654-s2.xlsx-Sheet1-Target_genes
Caption: RT-PCR kit (Takara Bio). Primers are described in the Supplementary Materials and Methods. (see **Supplementary Table S2**)  Click here for additional data file

Paper: PMC4980109
